Source: Rummagene, which extracts columns of genes from supplementary tables. Genes are given as human symbols even where the study used another organism, and not in the table's order.

Genes (788): NPW, CDKN3, POMGNT1, CPT1C, STRA6, QSOX1, ROR1, GSTO1, THAP6, ADCY9, PLEKHA6, SERTAD4, RPS6KA5, KRT14, FAM229B, FST, TAX1BP3, ST3GAL1, EDN1, TMEM184A, PSMB9, HOXA1, BTK, PHLDB3, ELOVL6, RGS7, ENTPD6, KANSL1L, DGCR2, KHDRBS3, SMG5, SH3GL3, ADGRL2, OVOL2, BARX2, CCN2, EPOR, ADAMTSL1, COL1A1, NUAK2, PPP1R3C, RLIG1, DAPK1, GPAM, RIMS2, RAD51B, SNTA1, PLA2G7, ZNF771, DUSP3, WHRN, SLC15A4, LTO1, CD276, ANKRD44, LPAR1, CLSTN1, DTX3L, GALNT12, VDR, RGS4, CD274, SCAMP5, SHOX2, ADAM8, GNAZ, DDIAS, SACK1A, ARHGAP31, TMEM63C, HECTD2, DPYSL3, PAK5, MSL3, FAM13C, CENPE, MYH10, STRADB, QRICH1, LIMCH1, OAS2, CHRNA5, RUNX3, CDH13, CHCHD10, TMEM139, MAP1B, CYB5D2, ROR2, TRAK1, RCOR2, ADRB2, RTKN, CHL1, HAPLN3, TDRD3, SNCG, SLC14A1, PLIN3, AKAP5, NUCKS1, L1CAM, SHH, POLR3E, SORD, MAP3K7CL, CLMN, CTDNEP1, RXYLT1, SERPINI1, AIMP2, PLAGL1, CHN1, TRIP6, CAV2, IRF7, LPCAT1, KIAA1217, ELAC1, TFF1, VEPH1, MMP14, LPIN1, GPR108, SLC45A3, CDC42EP5, TMEM132A, PNN, SAMD9L, NAALADL2, CD81, SEMA7A, ICAM4, GCNT2, HCCS, MID1, PHLDB1, ASH2L, EFHD1, LMO1, LNX1, TMEM79, PARP11, ENPP1, KRT81, ZNF598, MAP1A, CXCL8, ADD2, MAP10, TST, STK38, NSDHL, PIMREG, LRP1, NEIL2, RNF208, PGR, RASA2, TNFRSF19, FREM2, ANGPT1, ADGRG6, PLPP4, ENO3, CSK, PDGFRA, YIPF2, TM7SF2, WFDC2, STEEP1, NFATC1, ARID2, INSIG1, CYB5R5, LAMTOR5, CTSH, STK33, CCNL1, CD58, CRYBG1, LRIG3, HERC5, STC2, TPPP, MFSD1, MB21D2, PLXNA2, S100A4, CNN3, GSTCD, FADS1, CCN5, ARHGEF28, SERPINB9, EOMES, CYREN, HMGCS1, CDR2L, SLC12A7, NME7, SNRPN, FOXP4, LAMA4, SEMA3A, RANBP9, SNAI1, CD70, ITGAE, SCN1B, TICRR, BMP2, CGREF1, RIPPLY3, MARK1, PCGF1, SPP1, EGLN3, GRAP2, FA2H, STRIP2, TTC22, C20orf96, BFSP1, DBP, GAP43, ASB9, TMTC2, ROBO1, TRAK2, TPGS1, NR2C2AP, PTGS2, CFAP69, FBXL16, PLPP5, ZNF503, PADI2, PRRC2C, DLX3, SLC36A4, SYNE2, RAB12, SYTL5, PRRG4, EML2, TBPL1, SLC39A4, SLC7A11, CSAD, CNOT6L, COL17A1, CLCN4, CARD11, KIAA0753, FARP1, RGS2, RAP2B, SERPINB2, SQOR, SERAC1, KAZALD1, SEMA6C, ZNF775, XTBD1, PARD3, BMP5, GPD2, SLC4A8, H2AC6, CYSTM1, SPRYD3, PLD1, PRDM1, TFAP2B, MDK, FOXP2, ZNF740, TIPE1, DTL, PLS3, PHKA2, ANTXR2, LIPG, GOLM1, SLC35A2, PRAG1, QPCT, TMEM260, PHKA1, MOSPD2, IGSF3, AIG1, LMCD1, DDX60, GHR, PCDHB2, SYNC, OVOL1, CDC14A, IRAK1BP1, NCR3LG1, COLEC12, SERPINB10, IQGAP2, CAMK1, AQP5, ABCA1, CYP27C1, HSPB2, MXD1, ANOS1, BRD1, IFI6, MEIG1, SEMA3D, CADM1, SPINK5, LYSMD2, COL8A1, RABGAP1L, TNIK, DGKG, ONECUT1, RRAS, B2M, RASSF4, PDE6G, THSD1, SLC2A10, IFT122, GNG2, PLXNC1, KMT2D, NR2F6, TROAP, STON2, SNTB2, FYB1, GPRASP3, ELOVL4, NEIL3, BASP1, FDFT1, TMEM229A, C1RL, MANBA, FMN1, MPP7, LIN54, LY96, ANKRD50, CRYBG3, BIRC3, DPY19L4, ARGLU1, SFMBT2, PADI1, CHRNB1, BAG4, PLEKHO1, TTC31, PAK1, FYN, ITGA5, DCLK1, SASH1, TDRP, DPP4, TSPAN7, IFI44, CA2, ARHGAP21, RIBC1, ABLIM1, RGS12, CRYBG2, MICU3, NDNF, RORA, EVI2B, RMI2, THEMIS2, SPATS2L, CTPS2, ARPC1B, PRIMPOL, TSPAN15, RHOV, BMAL2, TEF, PDZRN4, UST, SLC44A2, INTS3, SLPI, BMPER, PLBD1, CECR2, PSMD5, GNAS, FSCN1, DTNA, MOCOS, TSTD1, LOX, TSPAN1, PBX1, VEGFB, FRMD4A, KCNB1, PCNX3, ZNF543, AMDHD1, VCPKMT, EBF1, GM2A, OGFRL1, KRT7, TPMT, IL1RN, PXDC1, CDK14, SNX17, CRYAB, EHF, GALNT6, MOB3B, ABCA12, SMTN, EFEMP1, SLC5A11, EVA1A, FABP3, SYNM, PSTPIP2, FOXRED2, ANTXR1, NRG1, EPB41L2, RGS17, SLC9B1, CRABP2, PPFIA4, ABAT, SDR42E1, EML1, GJB2, CAMTA1, SLC12A8, CLDN1, ZDHHC1, SERPINB5, ADD3, NMNAT2, KRT80, ADGRG2, TMEFF2, NKD2, SSC4D, BLZF1, SEMA3F, TSPAN8, PARP12, GPR87, PIDD1, COL6A3, DEPTOR, ENOX2, FAM171A1, SPEF2, LURAP1L, TGFBR3, GPNMB, ADCK5, CCT8, PNP, MSX1, CISH, GXYLT2, SLC25A21, HOXA3, BRSK1, ITPK1, CA9, FLRT3, SSH2, FGL2, CYP27B1, MYL5, TMEM86A, PGF, GASK1B, MEX3B, CADM4, HECW2, SLC35A5, FOXF2, COMMD10, PCDH9, ZC3HAV1, NFIB, MGLL, NTN4, PDGFA, CREG1, FOS, DSE, CCDC136, OPHN1, SLC39A10, TFCP2L1, PTER, NEK10, FBLN1, GARRE1, GAREM2, ASIC3, POLI, HSD11B2, B3GNT3, TXLNG, PARD3B, SCN1A, AKAP12, WDR59, S100PBP, SERPINE2, CELSR2, WDR5B, FRK, ARHGEF37, ARMH4, RAB11FIP5, STC1, LDB1, CAPN5, HSPB1, OSBPL6, NUP54, NEDD9, HTRA3, HCK, FGF1, GYG2, PDE4B, SNAP47, SNAI2, MOSMO, ACSL5, OTX1, TFPI2, ISG20, STXBP6, TSPAN9, BNC1, CYP2R1, GABARAPL1, KANK1, GSTM4, MARCHF3, DNAH5, TRPS1, TMEM145, IFI44L, FBLIM1, METTL27, NEBL, TNFSF9, CNN2, AFAP1L2, PNRC2, GATA2, MKI67, ZEB1, SIK2, SP100, GPR39, STAT5A, HACD1, TBC1D5, DLGAP5, EXPH5, TCF4, GINS1, PRPH, SEMA6D, SGCA, KCNQ5, SCRN1, COL3A1, DLK2, C18orf54, SLC4A3, JCAD, OAS1, TOR1A, FAM78A, OSCP1, NCALD, PLEK2, WNT5A, CREBRF, SIPA1L2, PDLIM1, VCAN, PEAR1, TMEM205, PARP9, MAGED2, TMEM59L, WNT6, GUCY1B1, LYPD3, PTPRM, TNFSF10, FGFR1OP2, PTHLH, RBBP7, SACK1B, FNBP1, ANXA6, C1S, DNM3, KLF7, SNX25, POFUT3, SLC1A1, ATP5F1D, KIFC3, USP45, FN1, PHC3, PODXL, SDK1, ACKR3, HIVEP1, PTGES, FBN1, NAP1L5, NUDT6, DCAF11, CHRAC1, PLCL2, IGFBP7, PTPN4, PYGL, HNF4G, CLEC11A, MXD4, FBXO15, DUSP6, MYO1B, SOSTDC1, NBR1, HMG20A, ZNF618, WHAMM, MIMS2, CEPT1, NPNT, HSPA2, LAYN, PTPRU, PIK3R1, RNF125, CNNM2, DGAT2, PTPN13, ARHGEF26, MPP3, ADAMTS5, NHS, IFT140, GALNT5, MMAB, ZNF385B, RCAN1, PGPEP1L, MAGI1, ALPK2, CSRP1, RIN2, TCOF1, INSYN1, FZD4, KRT18, FOSL2, ZNF408, IFTAP, EPS8L1, APBB2, FMNL2, SLC6A8, TIGD2, NLRC5, ANKRD6, ENO2, SLC19A1, STK17B, IL7R, CST6, ZNF529, OXCT1, PLEKHA2, MAMLD1, SCN9A, FHIP1A, ADGRG1, ADCY3, RAB3C, YARS2, TMEM130, DHCR7, CHST10, RRAD, USP18, OSR2, TFAP2C, SLC37A2, FAXC, TEAD2, MZT2B, CRACR2B, STAP2, PRRX2, CLYBL, BMP4, FRY, CYP26B1, ADAMTS1, C1orf122, LNPEP, PPP1R36, TMCC2, NID2, POLR3C, AP1AR, RHOU, KAT2B, CYP2S1, PROM2, GABBR2, GRB14, CGNL1, PTPRR, HAS2, DKK3, ACER3, IL6R, CNGA1, ARHGAP4, ISG15, PRR5L, ASIC1, RIMBP2, LGALSL, TTI2, RO60, FHOD3, CALHM6, KLHDC9, OSR1, MOSPD1, PALM3, DDR2, TRERF1, MBP, ACVR2B, GRK5, S100A16, DIXDC1, MAPK8IP2, ADAMTSL3, HBP1, FAR2, PER2, PTPRK, SLC52A3, PCDH17, PSMA1, SULT1C4, WLS, SDSL, PELI1, CEBPG, EMP3, MAP3K21
Column: Data_Sheet_1.xlsx-Supplementary_Table_2-Up-regulated_in_REM-134_RR
Caption: downstream targets, both acquired from the KEGG database (55) (genes lists are provided in **Supplementary Table 5**)  WNT pathway signaling and target genes taken from the KEGG database  Click here for additional data file

Genes (745): RORA, SPEF2, RNF125, KLHDC9, TST, BMP4, TMTC2, GASK1B, CDK14, SDK1, CD70, PDE4B, MOSPD1, ABLIM1, HECW2, ANKRD50, GALNT6, CLMN, ADGRG2, LPCAT1, FGFR1OP2, MZT2B, TMEM145, CTPS2, SERPINB10, GXYLT2, NAALADL2, CPT1C, TPPP, FRK, LTO1, MPP3, CGREF1, RIBC1, AQP5, FOXP2, GALNT12, PCGF1, NBR1, PARD3B, ABAT, ADGRG6, TMEM205, HAS2, SMG5, HECTD2, CECR2, RAP2B, RASSF4, PCDH17, CHST10, KANSL1L, SCN1B, KAT2B, BIRC3, STXBP6, CELSR2, BMPER, DPY19L4, MOSPD2, CYP27B1, PIDD1, PTER, TFAP2C, RIPPLY3, SEMA6C, B3GNT3, ADGRG1, IQGAP2, CARD11, GINS1, PTGS2, BLZF1, FBLIM1, BFSP1, SERPINE2, IFT140, NCR3LG1, IFI44, SLC19A1, NR2C2AP, PLEKHA2, CDC42EP5, ABCA12, KRT7, PTPN4, SACK1B, ROR2, PARP9, DLK2, DTL, ARMH4, SPATS2L, L1CAM, FREM2, SFMBT2, LRIG3, C1RL, EFHD1, TSPAN8, KLF7, AMDHD1, LYPD3, CHRNA5, FSCN1, SERAC1, FOS, SACK1A, TOR1A, EPOR, PLIN3, SLC15A4, BTK, PER2, CSK, EHF, TDRD3, PHKA1, PRDM1, NEIL2, NUAK2, OVOL1, CHN1, SH3GL3, FBLN1, SNAI1, CA2, MB21D2, TMEM139, POLR3E, FST, TMEM130, PPP1R3C, PALM3, SNX25, TNFSF10, RIMBP2, SLC37A2, DUSP6, IFI44L, SMTN, CAV2, PHKA2, DTNA, PLA2G7, PLXNC1, PTPRM, ZNF775, PAK1, CD58, CHCHD10, SHOX2, PLEKHO1, MKI67, CLDN1, PYGL, ADAMTS5, OAS2, IFT122, CGNL1, DHCR7, SERTAD4, EMP3, DGAT2, ZNF408, GABBR2, IFTAP, NMNAT2, HMGCS1, EVA1A, IGFBP7, SCRN1, STC2, SEMA3F, CSRP1, TBPL1, SLC45A3, ADCY9, HBP1, PGR, THAP6, MSX1, OVOL2, TRAK2, FBXL16, FAR2, CREBRF, EVI2B, SYNC, CDR2L, CYP2R1, NME7, RGS17, ADAMTSL3, STK38, ARHGEF26, SHH, OSR1, RGS7, GSTM4, CLCN4, DLGAP5, ZNF598, HOXA3, CCT8, OTX1, IL6R, POLR3C, KIFC3, TMEM59L, LMCD1, ARHGAP4, CCDC136, TSPAN7, SLC35A5, GPNMB, BMAL2, GALNT5, MAMLD1, RAD51B, ADD3, TSTD1, FOXRED2, WHRN, SNCG, SERPINB5, MAP10, TMEM79, ARHGEF28, STAT5A, MAP1A, HCCS, LOX, MYL5, YARS2, PSMB9, CREG1, ITGAE, CNN2, ANGPT1, PLPP4, ASIC3, KANK1, EML1, NEIL3, PELI1, METTL27, BMP5, OAS1, SPINK5, FARP1, LDB1, DCAF11, LGALSL, CRYBG3, LRP1, CYP26B1, IRF7, ZEB1, CDKN3, PLXNA2, PCNX3, TTI2, CNNM2, SLC4A3, PAK5, ACSL5, BNC1, GOLM1, FABP3, SNTA1, MFSD1, SQOR, SLC1A1, FRY, ACVR2B, KCNB1, TNFSF9, PRRC2C, PSTPIP2, CISH, FN1, RIMS2, CYB5D2, SYNE2, LAYN, MAGED2, NUDT6, ITGA5, TTC31, ELAC1, ENOX2, IL7R, ADGRL2, NEBL, PTPRU, MAP3K21, SEMA6D, PNRC2, DLX3, LNPEP, CLSTN1, ARHGAP21, MIMS2, DAPK1, VCPKMT, LYSMD2, PLS3, TMEM184A, MAPK8IP2, MMP14, PRRG4, DTX3L, HSPB2, FAM229B, ITPK1, TPMT, CXCL8, CLEC11A, SAMD9L, CCNL1, SGCA, TMEM86A, MBP, SPP1, SNTB2, POLI, AFAP1L2, LPIN1, DPYSL3, PTPN13, MOB3B, STRIP2, HAPLN3, XTBD1, ARGLU1, SASH1, DUSP3, PDE6G, MDK, ACKR3, KRT81, CTSH, PLEKHA6, RO60, EPB41L2, NID2, ARPC1B, SORD, CALHM6, VDR, CHRAC1, GUCY1B1, KRT18, NEDD9, SEMA3D, PTGES, ENO3, NPNT, KAZALD1, RHOU, FZD4, GNAZ, ENO2, ABCA1, TGFBR3, STON2, HSD11B2, NUP54, TICRR, ST3GAL1, SERPINB9, EPS8L1, PODXL, CNGA1, NR2F6, FBN1, TMEM229A, LURAP1L, SCAMP5, FLRT3, DDR2, SERPINB2, ZNF740, TIPE1, PLD1, TFAP2B, EGLN3, NFATC1, GRAP2, SP100, PLAGL1, TNIK, CLYBL, GSTCD, KRT80, FYN, SEMA3A, SYTL5, OPHN1, HSPA2, ADRB2, ARHGEF37, SEMA7A, ICAM4, CYSTM1, TNFRSF19, STC1, STAP2, ZNF385B, CEPT1, SCN9A, FDFT1, BASP1, GATA2, PADI1, NKD2, SULT1C4, ENPP1, HCK, S100A4, CST6, PRAG1, CRABP2, SLC7A11, TSPAN1, B2M, SLC25A21, MT-ND6, WLS, CNOT6L, TXLNG, INTS3, FMN1, PRRX2, FYB1, MYO1B, FAM171A1, HNF4G, CD276, SYNM, FRMD4A, FGL2, ASB9, MMAB, GSTO1, HACD1, POMGNT1, NPW, PDZRN4, COMMD10, PGPEP1L, SLC12A7, TBC1D5, TM7SF2, FOXF2, DEPTOR, PNN, TROAP, EXPH5, WFDC2, SLC52A3, IRAK1BP1, SLC39A10, SSC4D, JCAD, WHAMM, FMNL2, FBXO15, GYG2, ADCY3, CA9, CYREN, FGF1, SLC5A11, TFPI2, PDLIM1, RABGAP1L, SNAP47, THEMIS2, NFIB, LPAR1, MID1, GPRASP3, ANKRD6, PTHLH, LMO1, HSPB1, APBB2, RGS12, FHIP1A, PRPH, EDN1, HMG20A, PRR5L, RRAD, NRG1, MPP7, FOXP4, SCN1A, S100PBP, NTN4, ANXA6, ZDHHC1, STRA6, SNX17, MOCOS, KRT14, ZNF771, PLBD1, CDH13, PADI2, STRADB, GAP43, OSCP1, LIMCH1, C20orf96, CHL1, PPP1R36, PSMA1, LIPG, MICU3, PTPRK, CYP2S1, LIN54, GRB14, SLC39A4, OXCT1, RASA2, AP1AR, DIXDC1, CDC14A, CADM4, NDNF, ANTXR2, TRPS1, TTC22, MAP3K7CL, LY96, UST, PTPRR, WDR59, MAP1B, HTRA3, ZNF543, QRICH1, HERC5, AKAP12, CFAP69, PBX1, BRD1, ROR1, GNG2, ASH2L, PROM2, RNF208, EML2, CD274, SLC9B1, CD81, NCALD, ZC3HAV1, ZNF503, MT-ATP8, ANKRD44, SDSL, GRK5, WNT5A, ANOS1, KCNQ5, DNAH5, PIMREG, CAMTA1, DKK3, IFI6, PRIMPOL, DPP4, KIAA0753, PARD3, SERPINI1, CYB5R5, FA2H, GHR, DBP, FHOD3, TMCC2, TCF4, FAXC, ELOVL6, MANBA, TAX1BP3, FNBP1, VEGFB, PHC3, MYH10, TPGS1, INSIG1, RUNX3, DGCR2, BMP2, SNAI2, STK17B, GAREM2, SDR42E1, ISG15, RAB12, DGKG, COL8A1, MAGI1, QPCT, SOSTDC1, TRERF1, ADD2, ZNF529, RGS2, COLEC12, PARP12, MEX3B, WNT6, GPAM, AIG1, YIPF2, PDGFRA, NHS, SIK2, BRSK1, IL1RN, NSDHL, KMT2D, TDRP, PXDC1, ADAMTSL1, RGS4, CSAD, CAMK1, AIMP2, CADM1, MXD1, C1orf122, RTKN, TCOF1, SIPA1L2, ANTXR1, GARRE1, ADAM8, RPS6KA5, CRYBG2, PDGFA, MSL3, ATP5F1D, SNRPN, SLC4A8, HOXA1, CYP27C1, AKAP5, PIK3R1, TIGD2, TEAD2, DDIAS, CRYAB, ALPK2, RCAN1, SLC44A2, CTDNEP1, ENTPD6, CCN2, SLC35A2, RAB3C, GPR87, PSMD5, SLPI, NEK10, THSD1, DCLK1, DDX60, LAMTOR5, CNN3, CEBPG, LNX1, EOMES, PGF, ZNF618, PHLDB3, DNM3, PCDHB2, TSPAN9, ACER3, ARID2, SLC2A10, POFUT3, EFEMP1, SLC14A1, GNAS, SLC6A8, COL6A3, COL1A1, LAMA4, WDR5B, VEPH1, PLEK2, NLRC5, DSE, RRAS, C1S, SSH2, GM2A, GJB2, NUCKS1, FAM13C, USP18, MGLL, RMI2, ISG20, CENPE, USP45, ROBO1, RXYLT1, KIAA1217, CAPN5, NAP1L5, VCAN, ARHGAP31, GPR39, GABARAPL1, PLPP5, SLC36A4, RBBP7, TEF, STK33, PARP11, RANBP9, PEAR1, EBF1, TMEFF2, FOSL2, PNP, OGFRL1, FAM78A, ELOVL4, KHDRBS3, TMEM260, TFCP2L1, S100A16, GPD2, ONECUT1
Column: Data_Sheet_1.xlsx-Supplementary_Table_2-Unnamed_1

Genes (15): CCND1, MCM6, RFC4, CENPN, SMARCC1, ASPM, DNA2, CHEK1, ACTL6A, DLGAP5, CEP43, GMNN, BUB3, MCM4, CENPQ
Column: Data_Sheet_1.xlsx-Supplementary_Table_3-ENSG00000073111; Data_Sheet_1.xlsx-Supplementary_Table_3-MCM2

Genes (130): MYO1D, GRHL1, FXYD3, AP1M2, ESRP2, TMEM79, DDR1, RAB11FIP4, RREB1, ZFP62, S100A14, MAL2, SLC22A23, TLCD1, MRTFB, PRR15L, CDH1, EPCAM, SLC39A9, GRHL2, TSTD1, ANKEF1, BSPRY, OVOL1, AFTPH, SH3YL1, FAAH2, GALNT3, ANXA9, MYO5B, C1orf210, CBLC, DENND2D, OVOL2, REL, IRF6, NECTIN4, LENG9, MYLIP, LPAR2, ARHGEF16, LLGL2, BICDL2, FUCA1, MYO5C, SLC44A1, MARVELD2, FA2H, EFNA1, GGCT, CLDN7, PLEKHG6, CYB561, DSP, LNX1, PPL, TMEM184A, TMC4, CTSH, TNK1, ITPKC, ATP2C2, TM9SF2, CMTM4, JUP, FAAH, CRB3, EXPH5, SH2D3A, CAMSAP3, F11R, ZNF552, MAPK13, RBM47, LSR, CDC50B, SACK1H, PRSS8, C2orf15, SPPL3, MAP7, SLC15A2, TMEM125, C6orf132, PTBP3, MARVELD3, SDR42E1, LNX2, PROM2, ABHD17C, IDH1, ICA1, PTPN6, SPINT2, ATXN7L3B, ILDR1, PRRG4, HOOK1, ELF1, CRYBG2, PATJ, ARHGEF5, DTX4, CDS1, SLC29A2, ESRP1, ELF3, HOOK2, XBP1, TSPAN13, BLCAP, SSH3, KDF1, SYNGR2, FCSK, LIMK2, RASEF, SPINT1, ELMO3, PKP3, ELOVL7, HID1, MYH14, CDH3, PRRG2, PYM1, IGSF9, EPN3, CNKSR1, ST14
Column: Data_Sheet_1.xlsx-Supplementary_Table_4-Epithelial_Gene_List

Genes (67): GNAI2, PGBD1, STX2, WTIP, ZEB1, DBN1, SH2B3, SACS, PPM1F, PDLIM4, EIF5A2, PRXL2C, SCARF2, LGALS1, WWC2, TMEM158, FAM229B, ANXA5, RWDD1, EMP3, TWF2, MSN, PPP1R18, IKBIP, TGFB1I1, FMNL3, GLIPR1, KATNAL1, GNG11, NMT2, LATS2, CFL2, L3HYPDH, RTL8C, ACOT9, HABP4, AP1S2, RRAS, SYDE1, GSTO1, P4HA3, DENND5A, RAB11FIP5, TTC7B, CAVIN1, MSRB3, FGFR1, RFLNB, CCN2, CCDC88A, RAB32, OSTM1, P3H1, MAP7D3, AP1M1, VIM, CHST10, FERMT2, UROD, SGCB, TTL, ETS1, SPDL1, MRC2, ASAP1, FEZ2, ST3GAL2
Column: Data_Sheet_1.xlsx-Supplementary_Table_4-Mesenchymal_Gene_List

Genes (46): NFATC1, FZD4, FZD1, WNT9A, AXIN2, CSNK1A1, NLK, SKP2, TCF7L1, DVL1, DAAM1, WNT7B, CTNNB1, JUN, FZD8, RHOA, CTBP1, DKK1, MYC, FBXW11, DKK3, PPARD, FZD2, MAPK8, CTNNBIP1, GSK3B, CCND1, APC, FZD3, DVL2, WNT5B, FOSL1, LRP6, FZD5, BTRC, FZD6, EP300, FRAT1, RUVBL1, FZD7, PORCN, WNT5A, LRP5, LEF1, AXIN1, PRICKLE1
Column: Data_Sheet_1.xlsx-Supplementary_Table_5-WNT

Genes (42): TLE1, CCN2, ANTXR1, RUNX2, PPARD, BTRC, AHR, DKK1, PLPP3, FOSL1, SIX1, IRS1, FST, EGFR, NRP1, PTCH1, WNT5A, SOX2, BMP4, CD44, FZD7, CDON, BIRC5, PLAUR, TWIST1, ID2, JAG1, FN1, EFNB1, EGR1, ANGPTL4, LEF1, SOX9, WNT9A, MET, MYC, VEGFA, LRP1, GJA1, CCND1, CDH1, AXIN2
Column: Data_Sheet_1.xlsx-Supplementary_Table_5-WNT_Targets

Paper: PMC7396503
